Gene lists read by software from the paper's tables and supplementary files (Rummagene). Names were converted to human gene symbols, whatever the organism studied; row order is not kept.

Genes (18): SOX7, RUNX2, HAND1, SOX9, PTGS2, CCL2, AFP, TNF, PAX6, AXIN2, SOX1, PDGFRA, POU5F1, GSK3B, LEF1, CTNNB1, IL6, GAPDH
Column: JCMM-30-e71350-s001.docx-1-Gene

Genes (10): VCAM1, CXCL8, SOST, CXCL12, TGFB1, SFRP4, WNT2, CXCL6, LEF1, CXCL2
Column: JCMM-30-e71350-s001.docx-2-Gene_symbol

Genes (10): PTGS2, MMP9, SFRP2, DKK1, CCL2, SOST, SFRP1, WIF1, CTNNB1, CXCL12
Column: JCMM-30-e71350-s001.docx-3-Gene_symbol

Paper: PMC13550505
